Paper: PMC5987482 (part 1 of 15)
Source: Rummagene, which extracts columns of genes from supplementary tables. Genes are given as human symbols even where the study used another organism, and not in the table's order.

Column: 12864_2018_4810_MOESM2_ESM.xlsx-1R-Unnamed_1; 12864_2018_4810_MOESM3_ESM.xlsx-1R-Unnamed_23
Caption: RNA samples extracted from the wild type HEK**2**  Table S2. Differentially expressed genes of RNAseq from the comparisons between the CCHCR1-HEK293 cell lines and controls. Up- and downregulated DEGs of CCHCR1-overexpressing cell lines Iso1Non-risk (1 N), Iso1Risk (1R), Iso3Non-risk (3 N), and Iso3Risk (3R) when compared with controls (wild type and vector transfected cells). (XLSX 1215 kb)
Genes (2216): ECI1, ARMCX6, HAL, COPS4, IL1R1, METTL2B, GZF1, NOL12, RRBP1, GALM, EXT1, UBASH3B, KIAA0040, REXO2, TGDS, MICOS10-NBL1, CABLES2, DOCK6, POC1B-GALNT4, PALMD, POU5F1, TIMM9, GSTM3, SLC24A1, EOMES, TCEAL8, FAM131B, APLF, CUL9, PIERCE1, PLS3, LRAT, SIKE1, CCDC106, SLC25A20, ARG2, TRIM29, TNFAIP2, CCDC125, RAET1G, STRADA, HCN1, HMOX1, IKZF5, RPL18, TMEM106A, ST6GAL2, NDST4, NDST1, DGAT1, ZNF490, IAPP, GTF2A2, IRF9, ZFR2, AVL9, STAR, ATP5MF, ZDHHC1, RAD51D, RPF1, ZBTB37, HDIP1, ILK, MYOZ3, SYTL4, TSLIG2, GNAO1, ARL4D, DLX1, CASTOR1, MED11, CCDC69, CAMKK1, CYB561A3, SEC14L2, NCKAP5, LRP1, DUS2, CFAP221, ATP6V1D, PSTK, EFCAB10, PSMB6, ARHGEF19, EHHADH, C18orf21, PELI3, GDPGP1, HLA-DMB, CDC123, HFE, NQO1, IDH3G, CDK5, CD52, ZNF684, VRK1, ZFAND1, ACAD10, MRPS11, CCDC174, DERL2, SMYD3, B2M, PPP5C, MICOS13, ATRIP, PIGT, ZC3H12B, S100A7, TM2D1, LYPLAL1, APRT, ZNF691, NDRG2, FAM124A, TRPA1, ABCA9, EDN1, DRC3, ZCCHC17, UQCR10, HUS1, NXT1, ATP5MC1, ELF1, SCEL, SLC7A5, PPID, KCNJ5, EAF2, PPL, PPEF1, PCID2, SPRYD7, SLC6A16, RAB3IL1, PLLP, UBE2I, ZC2HC1A, UBLCP1, UQCC6, BAIAP3, SPHK2, PTGS2, ZNF69, DHRS9, TPMT, WDPCP, DYNLL2, ASMTL, UQCC2, RAB13, CEP89, TTLL13, ZNF813, S100A7A, INO80E, GCM1, KLHL28, MAMLD1, TMSB4X, H3C7, CASKIN1, CLCC1, ATG4A, DMC1, FOLR1, GBA1, CCNH, TIMM10, LFNG, MUTYH, TMEM160, DNAAF6, SCAMP1, PSG4, ADH5, IRAK3, CFAP20DC, CENPM, DEF6, PXN, RARG, CBS, PPIP5K1, SRP9, TMEM167A, BRPF1, GTPBP8, TRAIP, KIAA1586, SLCO1A2, BCL9L, SLC25A29, NCKAP1L, ZNF169, ZBTB3, PTHLH, SP2, OXCT1, CXCL12, PDIA3, PLCB3, KLC4, ELP5, GCNA, GPR153, MAN2A1, PDHA2, GPATCH2L, NPPC, ISY1-RAB43, TSGA10, WDR41, ZNF440, ZNF483, PI3, FES, ZNF853, SFT2D1, EFCAB6, SH2D5, ULBP3, DNPH1, KIAA0825, GHITM, LRRC40, POLR2I, SEC14L5, PLCL1, GPHA2, AKR1B1, HSCB, NBPF11, TOX4, RBM7, RIT1, SCNM1, RAB4B, DDX47, SYT14, BCL2L12, HMGN5, TMEM31, DHX38, LSM3, PRTFDC1, PSMC6, SLC2A4RG, CSNK1G2, ZBBX, CCDC85A, ARNT, PARN, RENBP, GCNT2, SLPI, CCDC62, CINP, GHR, C11orf68, ASRGL1, GPX3, ACY1, GRK2, CRYZ, SPC24, CEP170B, TMEM205, KLHL14, SERPINI1, ABHD16B, TBX1, GNB1L, TMEM150A, SGK3, OLAH, EPHA5, ABHD14B, APH1B, MAT1A, PGAM2, MRPL54, TPM1, DNAAF10, LPCAT3, MRGPRX3, TMEM14C, EIF4E2, NUDT6, HYLS1, R3HCC1, CHCHD7, AKAP7, EEF1AKMT1, ATP6V0D1, TMEM191C, SCML4, SCYL3, MTHFD2L, TMT1B, FIG4, NAV1, KRABD5, AKR1D1, RNASEH1, SYT13, ABCG1, PSMA2, PLCG2, LRRIQ3, FASTKD3, HSPB8, TCP11L2, FKBP8, PTRH2, CCDC71L, MGST2, NEFM, MYZAP, FLNB, DHRS4, CNIH1, TRIM55, SH3BGRL, CCNK, IL33, PTAFR, RANBP6, HDAC10, LONRF3, VIPAS39, COMMD4, ISLR2, ABCA2, MRPS14, MYL5, B3GNT3, ADM, ADAM23, VAV1, PRKRIP1, DTD2, LGMN, SERPINF1, RPS10, RHBDL2, ZNF484, CHAC2, PLCH1, NKX3-2, KRABD4, ITPA, AKT1S1, PDE7B, MRPL21, DUSP14, ETNK2, FCGBP, CCDC81, BTF3, HSD17B1, ANKRD34B, BORCS8-MEF2B, ARF4, PRR23C, PGPEP1, ASPNAT, ZNF616, ZBTB17, ACAA2, PCP4, NKD1, LAMTOR1, FAM86B2, KLK11, KRT77, GOLT1A, RNASEL, DMKN, EIF2A, WT1, SRSF5, MCAT, CYP8B1, GSDMD, CBY1, ADGRG2, CCT5, LTO1, PRKAG2, EPHB1, GALK2, RPS6KA6, STXBP4, RELB, DAB2, TAGLN, CNEP1R1, SOSTDC1, NAA20, HVCN1, KALRN, PODNL1, SMAGP, CKLF, EREG, FAAP24, PAFAH1B3, IRF3, GPC2, SRM, C14orf39, ABCA3, MIPOL1, IKZF2, ITLN1, FAM171A2, SEPTIN14, SLC35D4, NUDT11, DPF2, PSMB10, PSMA6, BBS12, PTGES, TUT1, ADCY5, HSPA1L, CACNA2D2, DRAM2, ZNF665, MNAT1, DPH3, MMAA, PTGER3, MS4A10, NEK11, TMEM156, LUM, ANXA4, ZNF335, RTN4IP1, DNAAF2, ZNG1F, DGKQ, RNF4, HPRT1, GSTZ1, EGF, ELSPBP1, ACTR8, MOCS2, ACYP1, REPS2, METTL1, PGM2, RPS3A, TLR6, VAX2, GABPB2, ZBTB46, BTBD8, UFSP2, MPC1, GINS4, EED, FAM133A, TXN2, ZNF80, EXOSC1, ROBO1, LRP2BP, TNFRSF10A, RAD1, PHF23, ATP6V1C1, RAET1E, ACCS, ACTC1, CPS1, MRPL1, CTF1, UMPS, PCOLCE, TMEM182, MICAL2, ZMPSTE24, FBXO3, AGAP4, ISG20, DDIT3, SOCS3, IL17RC, SERPING1, AXIN2, MED19, ARL14EP, CD300LG, FBXO33, ERAP1, SLC7A6OS, NSD3, RNF43, NDUFA6, MYO1E, LDHB, ZNF687, LRRC23, TUBA4B, CASP10, ATF6B, RAVER1, ARHGEF40, HIP1R, FPGT-TNNI3K, TRMT61A, BDKRB2, USP43, GK3, PDSS2, ZNF543, LILRA6, C12orf60, ATP6V1E2, GNPTG, MRPL35, KRTAP19-1, ATL3, TAX1BP3, MRM3, FAHD2B, TMED10, ARHGEF11, FHIP2B, MGLL, TMEM119, FAT4, CHMP3, NEDD8-MDP1, PRKX, EIF3E, ELAPOR2, COL27A1, LRRC49, CDCA8, TMC7, ATP5PB, FMNL3, ANAPC13, NDUFAF3, MTCP1, QRSL1, GADD45B, MAP1LC3B2, NPL, TMCO1, SOX5, ENPEP, PLA2G4C, TRAPPC4, ARHGEF25, RBM19, HNMT, UNC5C, CRYBB2, CSNK1A1L, VWDE, NOP14, ROGDI, ZNF502, OR10Q1, NPAS3, TNFSF9, HOXB6, CFAP65, APOC1, MRC2, SLC16A6, TMEM59L, HYAL4, DDIAS, MRPS9, ZNF771, CHGB, TAGLN2, RARA, ANKS1B, ABCB9, NLRP8, ZNHIT3, DPY30, RHOJ, THSD1, SPSB4, CRIPT, EPB41L4A, DCAF8L1, NXT2, CRYGD, IRAK2, FBXL22, C22orf23, COL26A1, TKFC, MTM1, DPM3, PPP1R42, PLCB4, ECHDC2, BPNT1, HLA-DQA1, SIVA1, SH3BP5L, PLIN5, RAET1L, ADAP1, SH2D3A, KRT2, ZNF347, TMEM171, NDRG4, DAPP1, SH2B1, RBM11, SHROOM4, C1orf50, BLOC1S2, TCEAL3, TDRD6, IL12RB2, GDF15, PWWP3B, ZNF334, ANKRD1, DDX60L, SDHAF3, PRORP, KIF4B, EIF1AD, TMEM98, PANX1, ACTA1, AFMID, KCNRG, LRRC2, MFSD2A, SNTB1, RHOA, ESYT3, LURAP1, TNNI1, NFYB, C11orf58, GDPD1, TMEM102, ARMH4, RCC1, OLIG1, MSANTD3-TMEFF1, NECTIN4, PAPSS2, NUDCD1, DDI2, PFKFB4, GAS2L3, ARPC1B, MRPL28, AMBRA1, UBA6, TBC1D22B, FLYWCH2, BAIAP2, DTX4, LCMT1, ERMARD, ZP3, SS18L2, SPNS1, C1QTNF2, CDYL2, CORIN, EIF2S1, SERHL2, DNAJC12, RBM8A, PCDH10, ADSL, UBE2L6, NWD1, IYD, GPR161, MYO3B, IRF4, TRIM5, GAMT, SLC1A2, COMMD1, CANT1, EPS8L2, PCDH11Y, NDUFB7, TTC8, DYNC2I1, PSMB5, NOPCHAP1, NEURL1B, SLC44A4, CFAP68, TMEM184B, LRRC27, ZBTB8B, RBM12, EYA3, NUGGC, TRAPPC6B, COPG1, SHISAL1, GRB14, TIPRL, SOX7, SH3PXD2B, ZNF625, PLAUR, CALM2, B3GNT4, H4C4, GPHRB, DAAM1, SIX1, ERH, SERPINA12, NOP9, GPR180, GPAA1, NOTCH4, USPL1, FIGN, PLBD2, ADH4, NAALAD2, ACTR6, PRUNE1, ASL, CALCRL, UBALD1, CCDC127, KCNMA1, VPS50, ADCY2, ZNF444, RETSAT, GNG11, IKBKG, GCHFR, LGALS7, MAP2K5, PTCHD4, NUCB2, TGFBRAP1, ZNF799, GMFB, TASP1, LARS2, RIN2, SLC28A2, BCAS2, RNF181, TEAD3, SLC39A11, GPR39, TPM2, TRAF1, ZNF70, ABHD8, TMEM87A, ZNF233, ZG16, S100A11, TESK2, ORC5, MRAP2, C1orf210, RTRAF, KEAP1, ADARB1, TPPP, RAD51B, PLA2G4A, GNA11, ALG14, TMCC2, CCK, RUNDC1, LMO7, LILRB1, PRPF38A, CFL1, PABPN1, LRRC46, CCDC159, ANKDD1A, RAB42, NUDT12, PLCXD2, BEX3, SELENOT, CNPY2, MFN1, FCRL1, NTAQ1, NMUR1, NRGN, B3GALNT1, HECTD3, CALHM6, TMEM17, PCK2, PTK6, ECH1, KCNJ14, SLC7A14, SFRP5, KLF10, ZNF273, BMI1, H2AC15, YLPM1, IGFLR1, HTR3B, CRABP1, NAGS, PSMB1, ZNF662, CDC42BPB, CRTAM, IFT46, TBX3, C12orf43, MRPL34, ZNF555, KLF1, CHRM3, SULT1A2, KLK1, BBS9, MDH1, HPS6, ZNRF3, PIANP, H1-6, SPRY3, ZNF414, BEND4, TLCD2, STARD3, CCDC169-SOHLH2, DDX41, OAZ2, ZNF333, TUBGCP2, ANGPT2, JKAMP, GSTT2B, RPP40, ANP32E, CCDC178, SEMA6D, NUP35, DHRS4L2, ATG4D, ALG6, DNAJC30, SNX33, SRA1, DOCK8, GAK, PIF1, C7orf25, PACSIN3, KLC3, H2AC13, CTTNBP2NL, IER5L, TWIST2, VPS33A, GREM2, AZIN1, ZNF81, CFL2, OSGEP, HEATR5B, ZNF134, NCOA2, ARL6IP5, SPIB, SPINK5, CDKN2C, MS4A7, NPAP1, TIPIN, RBP1, SAP30BP, C2orf66, OXNAD1, ITGA9, ITGB5, FLNC, SPATA24, CDKL5, STAMBPL1, PCCA, CKLF-CMTM1, SIK1, TMEM144, SMIM14, IFITM1, RCL1, C4orf36, RORB, TUBA4A, MAP3K8, VPS41, TM6SF1, IMPDH2, NUTF2, A2ML1, DUXA, CHRD, NUMBL, DDHD1, MED25, IL40, TIGD5, ERP29, MEGF11, SLC4A11, DSG1, ATP4A, RASA3, RFXANK, NFKB1, NME1-NME2, NCKAP5L, DNLZ, PLK4, LETM2, LDB3, GALNT2, SLC25A35, ZBED1, PPP1R2B, SLC2A4, GIPC1, GAR1, CITED1, WDR70, THPO, HOMEZ, TENT5C, CLIC1, FBRSL1, SMIM43, WDR91, POLE2, LRCH4, GLYATL1, SASS6, GPATCH3, ARSJ, CDK5R1, PTER, CCDC71, CYTH1, MDH1B, RNASEK, DTX2, SLC50A1, ZNF613, ZNF696, FAM120C, TLR10, PLEKHB2, HSD3B7, REEP5, CD68, GLB1L, ERRFI1, CC2D2B, PCYT2, RTL10, LRRC73, SKP1, FKBP3, DPYD, GAL3ST1, ZBTB48, MREG, PTRHD1, TBC1D25, ERF, PRMT9, PROM2, P2RX7, DPP6, LCE2C, TMEM47, UTS2, DHRS2, APOBEC3H, PCLAF, CTSO, TRIM62, TDO2, MANBA, TNFRSF12A, KIF15, ESD, PEX14, LRRC36, WFDC8, GLIPR1, MAB21L1, ABHD17A, MRPL39, PARD6A, EDEM2, TYRP1, ATP23, PUSL1, MTERF1, CRIP1, POLR1D, ETV4, ZNF19, UNC79, KCTD6, FLG2, RHEBL1, RAB5A, DGKB, TMEM222, GDA, SLC39A3, ING5, SLX1A, C1QTNF1, C1orf53, SYNJ2BP-COX16, HIGD1A, F3, G0S2, ZSWIM3, ALG8, SPRY4, ZNF282, RBM3, PRXL2A, H3C11, PRR13, EMILIN2, MBNL3, DDX49, NSMCE2, PIK3C2B, CPSF4, ARL6, WDCP, NECAP1, ATPSCKMT, DOHH, CMKLR2, SNTA1, HAAO, SLC25A26, DIRAS1, STC2, KIAA2013, PAQR4, SUSD6, PPP1R13B, TUBGCP4, RBM34, VEPH1, CHMP4A, NOL11, H2BC14, MYO18A, KDM4C, LAPTM4A, SPRYD3, SLC25A51, AP5Z1, CDO1, CUX2, DLD, GFRA3, NSUN4, ZBTB12, NUMB, PSMC2, KRCC1, DGKA, SUB1, ZNF250, ZNF622, SCN11A, DLGAP4, SLC9A9, PLXNC1, BAG2, NEK8, SIGLEC16, ACVR1, PCBP4, GPR143, TFB1M, RBX1, SUGT1, NSUN6, NLRX1, RPUSD4, ZNF18, CXCL17, LRTOMT, AK7, CAND2, TSLP, LRRC37A3, KCNQ2, ITPKA, SDCBP2, CCHCR1, MBIP, SKIC2, PDCD11, CZIB, GATM, SELENOW, SCN2B, RIMS4, STX12, TCN2, IL4R, S100A16, MRPL57, TMED7-TICAM2, SART1, SLC29A3, KRR1, MINDY3, SEMA7A, INTS4, ABHD14A, ZFHX2, ASB9, DNAL1, DENND3, INTU, TYW3, USP49, ZNF774, SERPINB8, ARV1, PLEKHO1, HAX1, RPL36AL, NGDN, METTL23, AXIN1, RUNX2, GSTO2, LDLR, CCDC7, RBM23, CR1L, ACTG2, MIIP, VPS4A, DCPH1, MMP2, ZKSCAN7, PFN4, SALL3, LRR1, FKBP1B, TDP1, CHM, THEM5, MTBP, RCHY1, ATF1, TLE6, WDR46, DUSP28, ARHGAP27, SLX1B, C14orf93, EMC4, STXBP3, CALML4, EIF2D, EFNA3, MRPL22, CTH, TMEM154, IGFBP3, CCDC86, MPP1, METTL17, FSD1L, HIGD2B, RFPL4A, SECISBP2L, CCT2, RAPGEFL1, SPATA12, TTC12, RAD9A, ARSF, RNF175, GPHRA, SKIC8, IMP4, MAGIX, DNAJC28, SPTLC3, PDZD11, ABHD18, KARS1, DCLRE1B, BCAT2, GRAMD1B, SH3PXD2A, EPPK1, INO80, KRT222, FIBIN, GIGYF1, URGCP-MRPS24, ABCD2, RNF24, UBE2W, MLH1, PLA2G10, NEK10, VEGFB, HFM1, ADCK1, PRDX3, H4C9, PBDC1, SEC14L4, SPRR2E, TAFA5, SYPL2, ILF2, TAF13, SPINDOC, FKBP2, CAB39L, EGLN3, GMPR2, MAP3K6, KATNIP, EPS8L1, CCNDBP1, DCAF13, CYP39A1, HCAR1, LIN37, AMER1, GAP43, SIRT6, POLR2G, MKRN2, C5, BEND5, NTF3, CFAP418, SEPTIN6, MAPK7, SMDT1, PAK5, ZNF317, SRRM5, TNIP3, MDP1, HYDIN, NAT1, AHDC1, KRTAP21-2, ZNF777, WHR1, TYW5, ZNF251, SCML2, ZNRF1, TBC1D3, PRKD1, PEX2, BTN3A3, PRDM14, ADAMTS15, ZDHHC14, KIFC2, MAP2K3, LGALS1, CPPED1, TRIAP1, MRPS28, GEMIN7, SPATA6L, DDX1, ZDHHC22, POF1B, TMEM219, VPS26A, ZBTB16, SSR3, SLC24A4, MARCHF8, STPG1, TIAM2, GFER, LEKR1, PMM1, FTCDNL1, FKBP7, MRPS7, TMX1, ICAM3, FBXO16, ZNHIT1, SLC25A34, RPA2, ACOT2, MYD88, ALG13, NAGPA, LEMD2, ATAD3C, CTNNBL1, RRS1, ZNF79, BOLA1, TRIM6-TRIM34, DEPTOR, ARL14, CCN1, FLRT2, ZEB1, CMSS1, FRS3, PTCD3, RCN3, TMEM266, ATP6V1E1, MAGEH1, SLC14A1, SPINK4, MRPL23, SLC25A22, RMDN1, SMIM19, DNAJC5, SNU13, MME, ZNF200, CRISPLD1, PML, ELP6, STYXL1, OPTN, FAM110A, P3H3, CORO7-PAM16, MID2, C6orf132, FAH, BRME1, PLA2G15, GMIP, CPNE9, UEVLD, RHBDF1, PRKCD, DSG3, GPR82, FASTKD1, ZNF562, PSMC1, OVGP1, NHERF2, TMEM135, TINAGL1, KLHL4, PRR15, MLST8, C11orf96, PSMA3, DCDC1, MSRB1, MAGOHB, COL13A1, NIPSNAP3B, FABP5, YJU2B, ERGIC2, MTRF1, ILDR2, NAA30, PRDX1, NAP1L2, PIGB, LIN52, DNAJB6, VWA8, LMNTD1, SLC6A20, MAD2L1, CIMAP1C, CHTF8, PIAS4, DPM1, OLIG2, DSEL, KCNH6, ACTR3C, CSRP1, FBXO45, CD2BP2, SMIM5, YAE1, MORC2, ZNF865, DTD1, RNASE7, FABP6, KY, KSR1, PARP6, STIMATE-MUSTN1, ACP3, SNCG, MDGA1, GDF6, NECAB1, AGMO, TUBG1, DNAJB7, MED10, GTF2B, LCE2B, PNPLA3, OMA1, IL32, MMP14, CASP6, PRAME, AP4B1, ACYP2, APOL2, COPS5, GMPR, LRP5, ATP2A1, SF3A3, SLC26A4, PTCH2, TTF2, AMMECR1L, VN1R2, PTGR2, HNRNPH2, SHISA2, SLC30A6, TIMM29, DEDD, MAGEB10, SPAG1, FAM25A, PLEKHG3, DNAJC14, AMIGO1, KRT1, TXNDC9, SHANK2, MN1, ODAD4, MVK, ABTB2, PACRGL, ARHGAP31, INPP5B, OST4, UTP15, FTL, ARHGEF15, SPEF2, NKIRAS1, KPLCE, FAM149B1, GREP1, TRNT1, HDGFL2, PPP1R18, SNX7, KANSL1L, PSEN2, BEX1, INHBB, EMP1, THSD4, BCLAF3, PADI3, ZNF22, PRRG2, ALDH3B1, MED6, AMDHD2, EHF, ELP4, RPS4Y1, ARHGEF37, VRK2, ERN2, SFN, SLC25A19, ATP6V0A2, CCM2, FKBPL, PLRG1, CXCL8, SNX1, TXNDC17, SPAG17, PF4, MAP3K14, KRT18, CD44, CNNM4, ZSCAN20, METTL6, TMEM167B, RUBCN, E2F8, PTPN23, CDIN1, MED15, PPP1R1A, MACROD2, PALM2AKAP2, EAPP, PDIA5, ATOX1, KDM4D, HSBP1, IQGAP3, KIF7, PDF, TNFAIP8, NFATC4, PSMD5, FUT9, E2F1, SPDYE5, BANP, SBF1, CEP41, HLA-DMA, SLC13A4, ZNF267, ARPIN-AP3S2, TMEM39B, WDR73, CFAP410, SLC14A2, IQCH, NPAS2, CD1D, AMPH, ABHD10, SIM1, MTFP1, CSDC2, FASTK, TOP1MT, FAU, HES2, IQCC, HOXD8, NAT2, GLB1L3, CAPZA2, EFCAB7, SPRR1B, ZNF551, FBXO22, METRNL, ZNF138, SLC35C1, ALG5, DUSP8, KLB, ATP5F1C, HDAC11, ZNF319, PROX1, LDHC, MLF1, CYREN, MYOF, GEMIN2, MYH11, PES1, MAP4, TRMT2A, CNPY1, RAB6D, ESR2, FBXL12, SH3BGRL3, SPMIP4, TUBGCP6, SULT2B1, ANK3, HOPX, ZNF44, DNAH14, KRT17, VPS8, LRRC45, RNF25, ESRRB, B3GNT6, CFAP69, TMEM130, ITGB4, CCDC8, LGALS7B, GGT1, EIF3I, GJB7, PRRX2, PFKFB2, CRABP2, PHF21A, ARAP1, EPSTI1, ENO4, SLC4A7, BAG3, NFKBIE, GCC1, ENTPD1, MKNK1, EXOC6, MRPS23, PIR, LIX1, IMMP1L, DUSP10, RPP30, UTP6, CECR2, ALDH4A1, SYT11, PPCDC, MOCS1, ZNF669, FAM221A, PVALB, NADK2, TAC1, SLC25A14, GEMIN6, TMCO4, RABEP2, ACTG1, THTPA, HUNK, CCL27, TMEM242, PDGFRL, ZNF708, ALDH1L2, VAMP1, ACOT11, SLA2, STYK1, ZNF487, HEMK2, NALF2, PSMF1, GAREM2, SNN, BACC1, CYB561D1, SPX, SLC12A3, EPHX1, STOX1, BIN1, BARX2, CASP8, DEF8, GPX8, LSM14B, MT2A, TNFAIP3, PIP5K1A, PPP2R3C, KBTBD3, KBTBD11, RET, SLC16A7, ZNF341, GARIN5A, FOXA2, ROR1, FBXL2, VDR, STK10, RIPOR2, TECPR1, ATRNL1, SLC7A3, E4F1, AASS, DDX3Y, HSD17B11, S100A4, SPON1, HBZ, PHF5A, ARRDC2, C1orf74, EMC9, SKAP1, SHLD1, CENPK, COG8, PKNOX2, GPN3, BOD1L2, TMEM186, PKN3, H3C1, ASB3, TBKBP1, KIAA0319, TNFSF15, ZRANB3, TMEM106C, NDUFS8, TIGD6, XRCC6, SELENOK, BCL7A, LCE2A, NES, CCDC80, KCTD16, MEAK7, DHODH, SUCLA2, RPL15, LTB4R, DESI1, MAPKAPK3, ZNF420, ALKBH7, TMEM67, NRDE2, ITGAL, APOBEC3B, ZNF385A, RUMY4, ZNF623, SYNPO2L, GPR19, BGN, SLC38A6, KMT5C, ATE1, SMG9, MCM5, INAVA, ALX4, NALCN, MAGOH, DMBX1, CERS1, ETV3, CXCL16, N4BP2, CCNB1, CHMP1A, ZNF219, CGRRF1, PPP2R5B, SYDE2, DHRS1, THEM6, WDR33, MRPL48, TMED8, ZMYM2, KPRP, CDR2L, SC5D, TIMM10B, SEC23A, EGFLAM, DNAJC4, A4GALT, KLLN, LIME1, CFAP95, RRP8, ZNF778, DNAL4, TBCC, NRTN, C19orf73, NIP7, DCTN5, PCBD1, SOX13, GFRA2, SLC10A3, TNFAIP1, PDX1, HPGD, BRSK1, SYTL2, SPRR2F, TMEM68, COA3, BLOC1S3, CHURC1-FNTB, DLX5, ACAD8, WASHC2A, LOXL3, SF3B4, CASP14, ZNF185, ATP6V1H, OR11A1, PTPRB, EXOSC8, ARRDC3, TEFM, EFCAB11, SCP2, MUC20, SOWAHD, SMN1, HS1BP3, PRKAB1, E2F6, SNX15, CRISPLD2, SPRING1, LARGE2, ILDR1, IRF1, PSME2, RPL37, TSG101, HTRA4, PLEKHA7, MSI1, HSD17B14, LCE1C, MGMT, TGFB1, PIGK, DRC4, SERINC2, NPRL2, H1-0, JUP, FGF20, SELL, CTSA, LGALS4, CSTPP1, BEGAIN, ARL4A, BTN3A1, DVL1, ERN1, SLC39A9, MCTS1, CABP4, APOBEC3F, ARVCF, ARPC3, MALL, USE1, JPT1, PRR23A, APOBEC3G, PLPPR2, C1orf56, COPS8, DYNLT3, RAB30, CCDC124, GP6, ZNF93, UFD1, GLIS3, NME5, COX7A2L, ANXA3, CYP1A1, CCDC134, TFIP11, RTCB, VBP1, CCN2, RFX6, DAGLA, AIPL1, PNPT1, TTC9C, COX16, POLR2J3, GRID1, MED28, NLRP14, ZNF879, RPL28, LHFPL6, RIBC2, ABHD6, ZNF85, C9orf85, CYP4V2, VMA12, ZCCHC12, SNAP25, DEAF1, IKBKE, FERMT1, OTUB2, PPP1R14D, SPTSSA, SLC45A3, IFITM2, EPN3, COMMD10, REEP6, INHBE, CDC42EP4, POLR2L, UTS2B, MTG1, SGF29, NRG4, HLA-DQB2, KAT5, HLA-DRB5, FAM227B, CLNS1A, TNR, GTF3C6, CD82, SLC8B1, ADK, METTL15, PSMA5, SPDYE1, HAPLN3, POLH, RASEF, HTR2A, IRF6, COL9A2, MFAP3L, TIPE3, VANGL2, DPF1, TUBG2, SLC25A45, NKAIN1, MRFAP1L1, BEND6, POLR3B, ITPKB, HMGN2, SLC5A3, SLC66A3, SMG6, GLS2, RECQL4, PLD2, MED7, FGGY, C5orf46, UBOX5, H2AC14, RND1, PDXDC1, IFI35, CHCHD10, MAST3, ADORA1, ZC3HC1, XYLB, NPM1, ALDH6A1, RAD54B, RAB2B, DRC12, CHST5, CELF4, CUTA, TBCCD1, RPS19BP1, OSBPL5, EDNRA, HARS2, LIPG, SLC25A16, CSF2RA, MYL6, FGL2, MYH9, C1orf52, SLC15A1, KLF16, FUT3, CMPK1, ANKK1, CHODL, FZR1, TMPPE, MAMDC4, SLC39A1, SMYD4, SOBP, TEC, MBLAC1, ISY1, CUL7, SERPINH1, MRPL40, ELP3, CFAP57, EML2, PRAG1, KRT13, LRRN4CL, COX19, HTATIP2, TCHP, ADAMTS9, IGSF1, MINK1, PSMA4, USP6NL, FOXD2, BCAR3, PROCA1, UCP2, MVP, NECAB3, ZNF668, MPI, RFX1, C11orf52, LIPH, PGAP6, CNTN1, GPATCH1, TAT, CHORDC1, POSTN, PMF1, C3orf38, UCHL3, CDC37L1, ZCRB1, ATP6V0D2, TIGD2, BRIX1, BIK, MED29, TROAP, CRIP3, TXNDC11, C1orf216, AGO3, DAD1, ZNF443, KCNN3, RANBP3, DAPK2, CD36, ODAD3, LMOD1, LRRCC1, ALDH3A1, TVP23A, FBXL16, SUPT4H1, CCDC148, MORF4L1, RANBP10, LCE6A, SYT17, PF4V1, TEX19, RARRES1, RBMX2, ZNF98, EPPIN, DPP7, MCMDC2, PGGT1B, ARHGAP4, QTMAN, RTKN, DAND5, CHAC1, PHLDA2, DMAP1, PRPF31, CNN2, WDR83, HYKK, SAMD15, OXTR, GORAB, DCAF6, RAD52, TMEM179B, RGS4, MGAT3, KLK10, BEX5, M1AP, TMEM62, TSPAN2, ATG14, SLC15A2, WDR53, MRPL2, CASKIN2, ST3GAL4, MAP1A, AFAP1L1, ZNF408, ZNF630, INCENP, PSMC4, NDE1, CLK1, ADORA2A, CDT1, ZFYVE19, OLFML2A, EPHB4, LRRC37A2, TANK, ZNF524, DNAJB2, C3orf52, ZNF14, MMP24, ZNRD2, NUPR1, DDX24, RBFA, IDNK, POP5, SERPINB7, DDIT4L, HMGB1, TMEM161A, TEKT3, ZNF695, VSNL1, PHB1, ZNF133, TMEM40, ENPP6, AGER, FAM156A, FSAF1, POLR2F, PSME1, MRPL42, TRIM72, PMS2, LOXL1, CLCN4, HIVEP3, PEX16, DAPK3, SLC22A17, C1RL, SPDYE6, TFAP2C, TRAPPC6A, SCN3A, CD24, KRT80, STAC
